Source: Rummagene, which extracts columns of genes from supplementary tables. Genes are given as human symbols even where the study used another organism, and not in the table's order.

Genes (1275): A2M AADAT AARS1 ABCA6 ABCA8 ABCA9 ABCC9 ABHD17C ABI3 ABI3BP ABLIM3 ACAT2 ACKR4 ACOT2 ACOX2 ACP3 ACP5 ACTG2 ACTRT3 ACVRL1 ADA2 ADAM8 ADAMTS1 ADAMTS10 ADAMTS13 ADAMTS4 ADAMTS6 ADAR ADCY4 ADCY7 ADGRA2 ADGRB1 ADGRD1 ADM2 ADORA1 ADORA2A ADPRH ADRA1D AEBP1 AFF3 AFG1L AGMAT AIM2 AIP AK4 AK5 AKAP6 AKR1C1 ALDH1A2 ALDH1A3 ALDH1L2 ALG9 ALX3 ALX4 AMPD3 ANGPTL2 ANK1 ANKAR ANKRD28 ANKRD29 ANKRD34A ANKRD35 ANKRD53 APBB1IP APCDD1 APOBEC3F APOBEC3G APOD APOE APOL1 APOL2 APOL3 APOL6 AQP1 ARAP3 AREG ARHGAP24 ARHGAP29 ARHGAP6 ARHGEF10L ARHGEF19 ARHGEF25 ARHGEF40 ARHGEF5 ARHGEF6 ARL10 ARMC5 ARMC9 ARMCX1 ARNT2 ARSG ASS1 ATL1 ATOSA ATP10A ATP8B2 ATP9A ATXN1 AZI2 B2M B3GALNT1 B3GALT4 B3GNT7 B3GNT8 B3GNT9 B4GALNT4 BAALC BACE2 BACH2 BAHCC1 BATF2 BATF3 BBS12 BCL2L2 BCL7A BDH2 BDKRB2 BEX3 BFSP1 BGN BIRC3 BIVM BLTP3A BMP2 BMPER BNIP1 BOC BRSK1 BST2 BTN2A1 BTN2A2 BTN3A1 BTN3A2 BTN3A3 C1QTNF1 C1QTNF6 C1R C1RL C1S C2CD4C CA11 CA9 CAB39L CACHD1 CACNB1 CACNB3 CACNG7 CACNG8 CALD1 CALHM2 CAND2 CAPG CAPN3 CARD16 CARD6 CARD8 CASD1 CASP1 CASP10 CAV1 CAV2 CAVIN2 CBLN3 CBS CBX4 CC2D2A CCDC102A CCDC102B CCDC106 CCDC149 CCDC191 CCDC24 CCDC28B CCDC71L CCDC74A CCL5 CCN3 CCR10 CD109 CD36 CD40 CD7 CD74 CD82 CDC25B CDC42EP5 CDCP1 CDK15 CDK17 CDKN1C CDKN2A CDKN2B CEBPG CELF2 CELSR3 CEMIP CEP112 CEP126 CEP170 CERCAM CERS4 CETP CFAP20DC CFAP263 CFH CFLAR CH25H CHAC1 CHD2 CHD3 CHMP5 CHN1 CHRM2 CHST15 CIMAP1B CISH CLCA2 CLCN6 CLDN1 CLDN11 CLEC2B CLIP3 CLMP CMPK2 CMTR1 CNIH3 CNN1 CNP CNTNAP1 COA6 COL10A1 COL14A1 COL15A1 COL16A1 COL18A1 COL1A2 COL3A1 COL5A3 COL6A1 COL6A2 COL6A3 COL8A2 COLEC10 COLEC12 COLQ COMT COPZ2 CPEB1 CPED1 CPXM1 CPXM2 CRABP2 CREBRF CRIP2 CRYAB CSDC2 CST1 CTHRC1 CTSC CTSF CTSK CTSL CTSO CTSS CUBN CXCL12 CXCL16 CXCL6 CYB561 CYGB CYLD CYP26B1 CYP27A1 CYP27C1 CYS1 DAB2IP DACH1 DACT3 DAPK2 DBNDD1 DCHS1 DCN DCP1A DDIT3 DDX60 DDX60L DEF6 DENND1B DENND2A DGKI DGLUCY DHX58 DIO2 DIRAS1 DIRAS3 DLG3 DLG4 DLL1 DLL4 DMTN DNAH1 DNAH5 DNAJA4 DNAJC17 DNAJC18 DNALI1 DNM1 DNPEP DOK4 DPYSL2 DRC10 DRC8 DTNA DTX3 DTX3L DUSP16 DUSP7 DYNC2H1 DYRK4 E2F7 EBF1 EDA2R EDNRA EEF1A2 EEF1AKMT3 EFCAB7 EFEMP2 EFNB3 EFS EHD3 EHF EIF2AK2 ELFN1 ELFN2 ELMOD3 ELN EMILIN2 EML1 EMP3 ENPP1 ENPP2 EPB41L3 EPC1 EPHX4 EPS8L2 EPSTI1 ERAP1 ERAP2 ERMAP ERRFI1 ESPNL ETS2 ETV1 ETV7 EVC EVC2 EXD2 F2RL1 FABP3 FAIM FAIM2 FAM167A FAM174A FAM180A FAM20A FAM43A FAP FAR2 FAS FAXDC2 FBLIM1 FBLN1 FBXO4 FBXO41 FBXO6 FBXW4 FCGRT FCHO1 FCRLA FCRLB FER1L6 FES FGD4 FGD6 FGF1 FGF2 FGF5 FHL3 FKBP11 FMN1 FNDC4 FOXP2 FRMPD4 FST FYN G0S2 GAL3ST4 GALNT15 GALNT5 GANC GAP43 GAS1 GASK1B GATA6 GBP1 GBP2 GBP3 GBP4 GCA GFAP GGT5 GHDC GIPC3 GJA1 GJD3 GK GLIS1 GLT8D2 GLUL GMPR GPM6B GPR153 GPR162 GPR4 GPR68 GPSM3 GPX7 GREM1 GREM2 GRIA1 GRIN2A GRIN2D GRIP2 GSAP GSTM5 GTF2I GTF2IRD1 GTF2IRD2B GTF3C6 GUCY1A2 GYG2 GYPC GYPE HACD4 HACE1 HAS2 HDX HELZ2 HERC5 HERC6 HEXA HEYL HGF HHEX HHIPL1 HIC1 HIF3A HINT3 HLA-B HLA-C HLA-DPA1 HLA-E HLA-F HMCN2 HMGA2 HMOX1 HNMT HOXB2 HOXC6 HOXD11 HR HSCB HSD17B14 HSD17B2 HSH2D HSPB7 HSPBAP1 HTRA3 HYAL3 ICA1L IFI16 IFI27 IFI35 IFI44 IFI44L IFI6 IFIH1 IFIT1 IFIT2 IFIT3 IFIT5 IFITM1 IFITM2 IFITM3 IFNGR2 IFT81 IGDCC4 IGFBP3 IGFBP4 IGFBP5 IGFBP6 IKBKE IKZF2 IKZF4 IL13RA2 IL15 IL15RA IL17RE IL18R1 IL1A IL1B IL1R1 IL20RB IL24 IL32 IL34 IL4I1 IL6 INHBA INHBE INKA1 INMT INO80D INPP4B INPP5D INSC INSIG1 INSYN2B INTS6 IRAG1 IRAK2 IRAK3 IRF1 IRF7 IRF9 ISG15 ISG20 ISLR ISM1 ITGA10 ITGA11 ITGA2 ITGA8 ITPKA ITPKB ITPKC ITPRIPL2 JADE2 JAK2 JAK3 KAT6B KAZALD1 KCNAB2 KCNE4 KCNIP3 KCNJ15 KCNJ6 KCNK2 KCNK3 KCNN2 KCNQ5 KCNS2 KCNT2 KCTD15 KDM6A KIAA1217 KIAA1614 KIAA1755 KISS1 KLF11 KLF15 KLF4 KLF6 KLF9 KLHL5 KMT2E KMT5B KNDC1 KRABD3 KRCC1 KRT7 KYNU L3MBTL3 LAMA2 LAMA4 LAMB3 LANCL2 LAP3 LDB2 LETM2 LGALS3 LGALS3BP LGALS9 LHPP LHX9 LIF LIMD2 LIMS2 LMOD1 LOC102723996 LOC102724560 LOXL3 LOXL4 LPAR1 LPAR6 LRCH2 LRFN4 LRP10 LRP3 LRRC37B LRRC41 LRRC49 LRRC75B LRRK1 LRRK2 LRRN3 LRRN4CL LSR LTBP1 LTBP2 LTBP4 LUM LURAP1L LY6E LYST LZTFL1 LZTS2 MACROH2A2 MAGEE1 MAGI2 MALL MAMDC2 MAMSTR MAP1A MAP3K5 MAP6 MAP7 MAPK11 MAPK12 MAPK13 MARCHF9 MASP1 MAST4 MBNL3 MBP MCHR1 MCTP2 MDFIC MDK ME3 MEDAG MEPCE MFAP2 MFAP4 MFSD1 MGLL MGST2 MICAL2 MILR1 MLKL MLLT11 MME MMP19 MOCOS MOK MOV10 MRAS MRGPRF MRPL23 MSANTD3 MSC MSX1 MTA3 MTMR11 MTSS2 MTUS1 MUC1 MVB12A MVB12B MX1 MX2 MXRA5 MYBPH MYD88 MYH15 MYO7B MYPN MZT2A N4BP1 N4BP2 NAALADL1 NAGS NAMPT NAV3 NBN NCALD NCF2 NCKAP5 NCOA7 NDN NEK11 NEK3 NEK8 NETO1 NFATC2 NFATC4 NFIL3 NFKB2 NFKBIE NFKBIL1 NHLRC3 NHSL1 NHSL2 NHSL3 NIM1K NIPAL2 NLGN4Y NLRC5 NLRP1 NLRX1 NME4 NMI NMNAT2 NNMT NOTCH1 NOTCH3 NOTCH4 NOX4 NPDC1 NPR2 NPR3 NPTX1 NR1D1 NR4A2 NRG1 NRP1 NRROS NSMCE4A NTM NTNG2 NUAK2 NYAP1 NYNRIN OAS1 OAS2 OAS3 OASL OBSL1 OLFM2 OLFML2B OSBPL5 OSBPL7 OSCAR OSCP1 P2RX4 P4HA3 PABPC4L PALM PAMR1 PANX2 PAPPA PARP10 PARP12 PARP14 PARP3 PARP9 PATJ PATL1 PATL2 PBX2 PCDH18 PCDHGA1 PCGF5 PCK2 PCSK1 PDCD1LG2 PDE1C PDE4A PDE4B PDGFRA PDGFRB PDGFRL PDK1 PEAR1 PELI2 PEMT PFKFB4 PGAP4 PHACTR1 PHETA2 PHF11 PHF14 PHF2 PHYHD1 PIANP PID1 PIGB PIK3IP1 PINLYP PITPNC1 PITPNM2 PITPNM3 PKIG PKP3 PLA2G4C PLA2R1 PLAAT4 PLAC9 PLAG1 PLAT PLD6 PLEKHA4 PLEKHF1 PLEKHG4 PLEKHG4B PLEKHH3 PLIN2 PLPP2 PLPP3 PLSCR1 PLTP PMAIP1 PML PNPT1 POC1B PODN PODNL1 POGLUT3 POLR1H POPDC3 POSTN POU2F2 POU6F1 PPARG PPFIA4 PPFIBP2 PPM1K PPP1R3B PPP3CC PRCD PRDM1 PRDM11 PRDM5 PRDM8 PRKAR1A PRKAR1B PRKCE PRKD2 PRKG1 PRKG2 PROS1 PRPH2 PRR16 PRR5 PRRT2 PRRX1 PRRX2 PRTFDC1 PRX PRXL2C PSD PSD3 PSD4 PSG1 PSG2 PSG5 PSMB10 PSMB8 PSMB9 PSPN PTBP2 PTCHD4 PTGER1 PTGFRN PTGIR PTGIS PTGS1 PTGS2 PTN PTPN13 PTPRN2 PWWP2B PXK PXYLP1 PYCARD QPCT QPRT RAB13 RAB15 RAB27A RAB38 RAB3IL1 RAB42 RAC3 RAPGEF3 RAPGEF4 RARG RASA4 RASA4B RASGRP3 RASL10B RASL12 RASSF8 RBCK1 RBM43 RBP5 RCOR2 REC8 RELB REN RESF1 REV3L RFX8 RGMB RGS17 RGS2 RGS3 RGS5 RHBDF2 RHOD RHOJ RICTOR RIGI RILP RIMS2 RIN2 RIPK3 RIPOR2 RIPOR3 RIT1 RNASEH2B RNASEL RND3 RNF115 RNF144B RNF152 RNF157 RNF213 RNF217 RNF24 RNLS ROBO2 ROBO4 ROR2 RORA RSAD2 RSPH9 RTP4 RUNX1T1 RUNX2 RXRA S100A3 S1PR2 SACK1B SALL1 SALL2 SAMD14 SAMD3 SAMD9 SAMD9L SAMHD1 SARM1 SASH1 SAV1 SCARA3 SCG2 SCMH1 SCUBE3 SDK1 SDSL SECTM1 SEMA3A SEMA3F SEMA6D SENP7 SERP2 SERPINB2 SERPINB6 SERPINB7 SERPINE2 SERPINF1 SERPING1 SERPINH1 SERTAD4 SESN2 SETDB2 SEZ6L2 SFMBT2 SFRP1 SGCD SH3D19 SH3KBP1 SH3RF3 SH3TC1 SH3TC2 SHANK1 SHANK3 SHC2 SHC4 SHFL SHISA5 SHROOM1 SHROOM3 SIGLEC15 SIM1 SIX1 SIX4 SIX5 SLC10A6 SLC14A1 SLC15A3 SLC16A6 SLC18B1 SLC20A1 SLC24A3 SLC25A25 SLC25A28 SLC2A10 SLC35F3 SLC35G2 SLC38A11 SLC38A5 SLC38A6 SLC4A3 SLC6A15 SLC6A9 SLC7A14 SLC7A7 SLC7A8 SLC9A8 SLC9B2 SMAD1 SMAGP SMARCD3 SMOX SNCG SNED1 SNTB1 SNX9 SOCS2 SOCS5 SOD3 SORBS3 SP100 SP110 SPATA18 SPATS2L SPHKAP SPOCD1 SPON2 SPRED1 SPRED3 SPRY1 SQOR SRC SRD5A2 SSC5D ST7L STAP2 STAR STARD10 STAT1 STAT2 STAT5A STC1 STC2 STING1 STMN2 STON1 STRA6 STX17 SULF1 SVIL SYNC SYNDIG1 SYNE1 SYNE3 SYNGR3 SYT14 SYT16 SYT7 SYTL5 TADA2A TAFA3 TAGLN TAP1 TAP2 TAPBPL TBC1D19 TBKBP1 TBX15 TBX4 TBX5 TCEA3 TCEAL7 TCF12 TCF4 TCF7 TCIM TCN2 TCTN2 TDRD3 TDRD7 TENM4 TENT5C TFAP4 TFPI TGFB1I1 TGFB3 TGIF1 THBD THBS2 THBS3 THEMIS2 THG1L THNSL2 THSD4 TIAM2 TIE1 TK2 TLE5 TLK2 TLR3 TM4SF1 TMCO4 TMEM100 TMEM119 TMEM121 TMEM132B TMEM140 TMEM200B TMEM204 TMEM26 TMEM268 TMEM35A TMEM39B TMEM45A TMEM53 TMEM62 TMEM9 TNFAIP3 TNFRSF10A TNFRSF11B TNFRSF14 TNFRSF19 TNFSF12 TNFSF13B TNFSF18 TNNT1 TNS1 TNS2 TNS3 TNS4 TNXB TOX TRAF1 TRAF3IP2 TRAF5 TRANK1 TRIB2 TRIB3 TRIM14 TRIM16 TRIM21 TRIM22 TRIM25 TRIM38 TRIM46 TRIM47 TRIM55 TRIM56 TRIM69 TRIQK TRO TRPC4 TRPS1 TRPV2 TSHZ3 TSKU TSPAN10 TSPAN11 TSPAN9 TSPOAP1 TTC39B TTC7B TTLL11 TXLNB TXNDC15 TYMP UACA UAP1L1 UBA7 UBE2L6 UBL4B UBXN8 UFC1 UNC13A UNK USP18 USP51 USP53 VAMP4 VASH1 VEGFA VEGFC VEPH1 VGLL4 VILL VPS35L VPS54 VRK2 VSIG10L VSTM4 WARS1 WARS2 WASHC1 WHAMM WIPI1 WLS WNT5A WWTR1 XAF1 XBP1 XDH XRN1 YPEL2 ZBTB38 ZBTB47 ZC3H12C ZCCHC8 ZCWPW1 ZDHHC1 ZEB1 ZEB2 ZFHX4 ZFP36L2 ZFP82 ZHX2 ZIC4 ZMYM4 ZMYND8 ZNF133 ZNF214 ZNF217 ZNF219 ZNF32 ZNF33A ZNF358 ZNF362 ZNF438 ZNF467 ZNF469 ZNF521 ZNF532 ZNF566 ZNF579 ZNF585A ZNF608 ZNF618 ZNF619 ZNF621 ZNF660 ZNF662 ZNF688 ZNF689 ZNF747 ZNF773 ZNF785 ZNF827 ZNF836 ZNF839 ZNF853 ZNFX1 ZSCAN12 ZSCAN26
Column: mmc5.xlsx-naive_shared1327Data46samples-ENSEMBL
Caption: commonly downregulated in naive fibroblasts by the 3 BETΔBD1ΔET fragments (Figures S8B and S8D, **Table S7**)  Table S7. Normalized read counts for the 1,327 genes commonly downregulated by the three BETΔBD1ΔET deletion mutants in naïve human fibroblasts, related to Figures 4A, 4B, S8B, S8D

Genes (1276): A2M AADAT AARS1 ABCA6 ABCA8 ABCA9 ABCC9 ABHD17C ABI3 ABI3BP ABLIM3 ACAT2 ACKR4 ACOT2 ACOX2 ACP3 ACP5 ACTG2 ACTRT3 ACVRL1 ADA2 ADAM8 ADAMTS1 ADAMTS10 ADAMTS13 ADAMTS4 ADAMTS6 ADAR ADCY4 ADCY7 ADGRA2 ADGRB1 ADGRD1 ADM2 ADORA1 ADORA2A ADPRH ADRA1D AEBP1 AFF3 AFG1L AGMAT AIM2 AIP AK4 AK5 AKAP6 AKR1C1 ALDH1A2 ALDH1A3 ALDH1L2 ALG9 ALX3 ALX4 AMPD3 ANGPTL2 ANK1 ANKAR ANKRD28 ANKRD29 ANKRD34A ANKRD35 ANKRD53 APBB1IP APCDD1 APOBEC3F APOBEC3G APOD APOE APOL1 APOL2 APOL3 APOL6 AQP1 ARAP3 AREG ARHGAP24 ARHGAP29 ARHGAP6 ARHGEF10L ARHGEF19 ARHGEF25 ARHGEF40 ARHGEF5 ARHGEF6 ARL10 ARMC5 ARMC9 ARMCX1 ARNT2 ARSG ASS1 ATL1 ATOSA ATP10A ATP8B2 ATP9A ATXN1 AZI2 B2M B3GALNT1 B3GALT4 B3GNT7 B3GNT8 B3GNT9 B4GALNT4 BAALC BACE2 BACH2 BAHCC1 BATF2 BATF3 BBS12 BCL2L2 BCL7A BDH2 BDKRB2 BEX3 BFSP1 BGN BIRC3 BIVM BLTP3A BMP2 BMPER BNIP1 BOC BRSK1 BST2 BTN2A1 BTN2A2 BTN3A1 BTN3A2 BTN3A3 C1QTNF1 C1QTNF6 C1R C1RL C1S C2CD4C CA11 CA9 CAB39L CACHD1 CACNB1 CACNB3 CACNG7 CACNG8 CALD1 CALHM2 CAND2 CAPG CAPN3 CARD16 CARD6 CARD8 CASD1 CASP1 CASP10 CAV1 CAV2 CAVIN2 CBLN3 CBS CBX4 CC2D2A CCDC102A CCDC102B CCDC106 CCDC149 CCDC191 CCDC24 CCDC28B CCDC71L CCDC74A CCL5 CCN3 CCR10 CD109 CD36 CD40 CD7 CD74 CD82 CDC25B CDC42EP5 CDCP1 CDK15 CDK17 CDKN1C CDKN2A CDKN2B CEBPG CELF2 CELSR3 CEMIP CEP112 CEP126 CEP170 CERCAM CERS4 CETP CFAP20DC CFAP263 CFH CFLAR CH25H CHAC1 CHD2 CHD3 CHMP5 CHN1 CHRM2 CHST15 CIMAP1B CISH CLCA2 CLCN6 CLDN1 CLDN11 CLEC2B CLIP3 CLMP CMPK2 CMTR1 CNIH3 CNN1 CNP CNTNAP1 COA6 COL10A1 COL14A1 COL15A1 COL16A1 COL18A1 COL1A2 COL3A1 COL5A3 COL6A1 COL6A2 COL6A3 COL8A2 COLEC10 COLEC12 COLQ COMT COPZ2 CPEB1 CPED1 CPXM1 CPXM2 CRABP2 CREBRF CRIP2 CRYAB CSDC2 CST1 CTHRC1 CTSC CTSF CTSK CTSL CTSO CTSS CUBN CXCL12 CXCL16 CXCL6 CYB561 CYGB CYLD CYP26B1 CYP27A1 CYP27C1 CYS1 DAB2IP DACH1 DACT3 DAPK2 DBNDD1 DCHS1 DCN DCP1A DDIT3 DDX60 DDX60L DEF6 DENND1B DENND2A DGKI DGLUCY DHX58 DIO2 DIRAS1 DIRAS3 DLG3 DLG4 DLL1 DLL4 DMTN DNAH1 DNAH5 DNAJA4 DNAJC17 DNAJC18 DNALI1 DNM1 DNPEP DOK4 DPYSL2 DRC10 DRC8 DTNA DTX3 DTX3L DUSP16 DUSP7 DYNC2H1 DYRK4 E2F7 EBF1 EDA2R EDNRA EEF1A2 EEF1AKMT3 EFCAB7 EFEMP2 EFNB3 EFS EHD3 EHF EIF2AK2 ELFN1 ELFN2 ELMOD3 ELN EMILIN2 EML1 EMP3 ENPP1 ENPP2 EPB41L3 EPC1 EPHX4 EPS8L2 EPSTI1 ERAP1 ERAP2 ERMAP ERRFI1 ESPNL ETS2 ETV1 ETV7 EVC EVC2 EXD2 F2RL1 FABP3 FAIM FAIM2 FAM167A FAM174A FAM180A FAM20A FAM43A FAP FAR2 FAS FAXDC2 FBLIM1 FBLN1 FBXO4 FBXO41 FBXO6 FBXW4 FCGRT FCHO1 FCRLA FCRLB FER1L6 FES FGD4 FGD6 FGF1 FGF2 FGF5 FHL3 FKBP11 FMN1 FNDC4 FOXP2 FRMPD4 FST FYN G0S2 GAL3ST4 GALNT15 GALNT5 GANC GAP43 GAS1 GASK1B GATA6 GBP1 GBP2 GBP3 GBP4 GCA GFAP GGT5 GHDC GIPC3 GJA1 GJD3 GK GLIS1 GLT8D2 GLUL GMPR GPM6B GPR153 GPR162 GPR4 GPR68 GPSM3 GPX7 GREM1 GREM2 GRIA1 GRIN2A GRIN2D GRIP2 GSAP GSTM5 GTF2I GTF2IRD1 GTF2IRD2B GTF3C6 GUCY1A2 GYG2 GYPC GYPE HACD4 HACE1 HAS2 HDX HELZ2 HERC5 HERC6 HEXA HEYL HGF HHEX HHIPL1 HIC1 HIF3A HINT3 HLA-B HLA-C HLA-DPA1 HLA-E HLA-F HMCN2 HMGA2 HMOX1 HNMT HOXB2 HOXC6 HOXD11 HR HSCB HSD17B14 HSD17B2 HSH2D HSPB7 HSPBAP1 HTRA3 HYAL3 ICA1L IFI16 IFI27 IFI35 IFI44 IFI44L IFI6 IFIH1 IFIT1 IFIT2 IFIT3 IFIT5 IFITM1 IFITM2 IFITM3 IFNGR2 IFT81 IGDCC4 IGFBP3 IGFBP4 IGFBP5 IGFBP6 IKBKE IKZF2 IKZF4 IL13RA2 IL15 IL15RA IL17RE IL18R1 IL1A IL1B IL1R1 IL20RB IL24 IL32 IL34 IL4I1 IL6 INHBA INHBE INKA1 INMT INO80D INPP4B INPP5D INSC INSIG1 INSYN2B INTS6 IRAG1 IRAK2 IRAK3 IRF1 IRF7 IRF9 ISG15 ISG20 ISLR ISM1 ITGA10 ITGA11 ITGA2 ITGA8 ITPKA ITPKB ITPKC ITPRIPL2 JADE2 JAK2 JAK3 KAT6B KAZALD1 KCNAB2 KCNE4 KCNIP3 KCNJ15 KCNJ6 KCNK2 KCNK3 KCNN2 KCNQ5 KCNS2 KCNT2 KCTD15 KDM6A KIAA1217 KIAA1614 KIAA1755 KISS1 KLF11 KLF15 KLF4 KLF6 KLF9 KLHL5 KMT2E KMT5B KNDC1 KRABD3 KRCC1 KRT7 KYNU L3MBTL3 LAMA2 LAMA4 LAMB3 LANCL2 LAP3 LDB2 LETM2 LGALS3 LGALS3BP LGALS9 LHPP LHX9 LIF LIMD2 LIMS2 LMOD1 LOC102723996 LOXL3 LOXL4 LPAR1 LPAR6 LRCH2 LRFN4 LRP10 LRP3 LRRC37B LRRC41 LRRC49 LRRC75B LRRK1 LRRK2 LRRN3 LRRN4CL LSR LTBP1 LTBP2 LTBP4 LUM LURAP1L LY6E LYST LZTFL1 LZTS2 MACROH2A2 MAGEE1 MAGI2 MALL MAMDC2 MAMSTR MAP1A MAP3K5 MAP6 MAP7 MAPK11 MAPK12 MAPK13 MARCHF9 MASP1 MAST4 MBNL3 MBP MCHR1 MCTP2 MDFIC MDK ME3 MEDAG MEPCE MFAP2 MFAP4 MFSD1 MGLL MGST2 MICAL2 MILR1 MLKL MLLT11 MME MMP19 MOCOS MOK MOV10 MRAS MRGPRF MRPL23 MSANTD3 MSC MSX1 MTA3 MTMR11 MTSS2 MTUS1 MUC1 MVB12A MVB12B MX1 MX2 MXRA5 MYBPH MYD88 MYH15 MYO7B MYPN MZT2A N4BP1 N4BP2 NAALADL1 NAGS NAMPT NAV3 NBL1 NBN NCALD NCF2 NCKAP5 NCOA7 NDN NEK11 NEK3 NEK8 NETO1 NFATC2 NFATC4 NFIL3 NFKB2 NFKBIE NFKBIL1 NHLRC3 NHSL1 NHSL2 NHSL3 NIM1K NIPAL2 NLGN4Y NLRC5 NLRP1 NLRX1 NME4 NMI NMNAT2 NNMT NOTCH1 NOTCH3 NOTCH4 NOX4 NPDC1 NPEPL1 NPR2 NPR3 NPTX1 NR1D1 NR4A2 NRG1 NRP1 NRROS NSMCE4A NTM NTNG2 NUAK2 NYAP1 NYNRIN OAS1 OAS2 OAS3 OASL OBSL1 OLFM2 OLFML2B OSBPL5 OSBPL7 OSCAR OSCP1 P2RX4 P4HA3 PABPC4L PALM PAMR1 PANX2 PAPPA PARP10 PARP12 PARP14 PARP3 PARP9 PATJ PATL1 PATL2 PBX2 PCDH18 PCDHGA1 PCGF5 PCK2 PCSK1 PDCD1LG2 PDE1C PDE4A PDE4B PDGFRA PDGFRB PDGFRL PDK1 PEAR1 PELI2 PEMT PFKFB4 PGAP4 PHACTR1 PHETA2 PHF11 PHF14 PHF2 PHYHD1 PIANP PID1 PIGB PIK3IP1 PINLYP PITPNC1 PITPNM2 PITPNM3 PKIG PKP3 PLA2G4C PLA2R1 PLAAT4 PLAC9 PLAG1 PLAT PLD6 PLEKHA4 PLEKHF1 PLEKHG4 PLEKHG4B PLEKHH3 PLIN2 PLPP2 PLPP3 PLSCR1 PLTP PMAIP1 PML PNPT1 POC1B PODN PODNL1 POGLUT3 POLR1H POPDC3 POSTN POU2F2 POU6F1 PPARG PPFIA4 PPFIBP2 PPM1K PPP1R3B PPP3CC PRCD PRDM1 PRDM11 PRDM5 PRDM8 PRKAR1A PRKAR1B PRKCE PRKD2 PRKG1 PRKG2 PROS1 PRPH2 PRR16 PRR5 PRRT2 PRRX1 PRRX2 PRTFDC1 PRX PRXL2C PSD PSD3 PSD4 PSG1 PSG2 PSG5 PSMB10 PSMB8 PSMB9 PSPN PTBP2 PTCHD4 PTGER1 PTGFRN PTGIR PTGIS PTGS1 PTGS2 PTN PTPN13 PTPRN2 PWWP2B PXK PXYLP1 PYCARD QPCT QPRT RAB13 RAB15 RAB27A RAB38 RAB3IL1 RAB42 RAC3 RAPGEF3 RAPGEF4 RARG RASA4 RASA4B RASGRP3 RASL10B RASL12 RASSF8 RBCK1 RBM43 RBP5 RCOR2 REC8 RELB REN RESF1 REV3L RFX8 RGMB RGS17 RGS2 RGS3 RGS5 RHBDF2 RHOD RHOJ RICTOR RIGI RILP RIMS2 RIN2 RIPK3 RIPOR2 RIPOR3 RIT1 RNASEH2B RNASEL RND3 RNF115 RNF144B RNF152 RNF157 RNF213 RNF217 RNF24 RNLS ROBO2 ROBO4 ROR2 RORA RSAD2 RSPH9 RTP4 RUNX1T1 RUNX2 RXRA S100A3 S1PR2 SACK1B SALL1 SALL2 SAMD14 SAMD3 SAMD9 SAMD9L SAMHD1 SARM1 SASH1 SAV1 SCARA3 SCG2 SCMH1 SCUBE3 SDK1 SDSL SECTM1 SEMA3A SEMA3F SEMA6D SENP7 SERP2 SERPINB2 SERPINB6 SERPINB7 SERPINE2 SERPINF1 SERPING1 SERPINH1 SERTAD4 SESN2 SETDB2 SEZ6L2 SFMBT2 SFRP1 SGCD SH3D19 SH3KBP1 SH3RF3 SH3TC1 SH3TC2 SHANK1 SHANK3 SHC2 SHC4 SHFL SHISA5 SHROOM1 SHROOM3 SIGLEC15 SIM1 SIX1 SIX4 SIX5 SLC10A6 SLC14A1 SLC15A3 SLC16A6 SLC18B1 SLC20A1 SLC24A3 SLC25A25 SLC25A28 SLC2A10 SLC35F3 SLC35G2 SLC38A11 SLC38A5 SLC38A6 SLC4A3 SLC6A15 SLC6A9 SLC7A14 SLC7A7 SLC7A8 SLC9A8 SLC9B2 SMAD1 SMAGP SMARCD3 SMOX SNCG SNED1 SNTB1 SNX9 SOCS2 SOCS5 SOD3 SORBS3 SP100 SP110 SPATA18 SPATS2L SPHKAP SPOCD1 SPON2 SPRED1 SPRED3 SPRY1 SQOR SRC SRD5A2 SSC5D ST7L STAP2 STAR STARD10 STAT1 STAT2 STAT5A STC1 STC2 STING1 STMN2 STON1 STRA6 STX17 SULF1 SVIL SYNC SYNDIG1 SYNE1 SYNE3 SYNGR3 SYT14 SYT16 SYT7 SYTL5 TADA2A TAFA3 TAGLN TAP1 TAP2 TAPBPL TBC1D19 TBKBP1 TBX15 TBX4 TBX5 TCEA3 TCEAL7 TCF12 TCF4 TCF7 TCIM TCN2 TCTN2 TDRD3 TDRD7 TENM4 TENT5C TFAP4 TFPI TGFB1I1 TGFB3 TGIF1 THBD THBS2 THBS3 THEMIS2 THG1L THNSL2 THSD4 TIAM2 TIE1 TK2 TLE5 TLK2 TLR3 TM4SF1 TMCO4 TMEM100 TMEM119 TMEM121 TMEM132B TMEM140 TMEM200B TMEM204 TMEM26 TMEM268 TMEM35A TMEM39B TMEM45A TMEM53 TMEM62 TMEM9 TNFAIP3 TNFRSF10A TNFRSF11B TNFRSF14 TNFRSF19 TNFSF12 TNFSF13B TNFSF18 TNNT1 TNS1 TNS2 TNS3 TNS4 TNXB TOX TRAF1 TRAF3IP2 TRAF5 TRANK1 TRIB2 TRIB3 TRIM14 TRIM16 TRIM21 TRIM22 TRIM25 TRIM38 TRIM46 TRIM47 TRIM55 TRIM56 TRIM69 TRIQK TRO TRPC4 TRPS1 TRPV2 TSHZ3 TSKU TSPAN10 TSPAN11 TSPAN9 TSPOAP1 TTC39B TTC7B TTLL11 TXLNB TXNDC15 TYMP UACA UAP1L1 UBA7 UBE2L6 UBL4B UBXN8 UFC1 UNC13A UNK USP18 USP51 USP53 VAMP4 VASH1 VEGFA VEGFC VEPH1 VGLL4 VILL VPS35L VPS54 VRK2 VSIG10L VSTM4 WARS1 WARS2 WASHC1 WHAMM WIPI1 WLS WNT5A WWTR1 XAF1 XBP1 XDH XRN1 YPEL2 ZBTB38 ZBTB47 ZC3H12C ZCCHC8 ZCWPW1 ZDHHC1 ZEB1 ZEB2 ZFHX4 ZFP36L2 ZFP82 ZHX2 ZIC4 ZMYM4 ZMYND8 ZNF133 ZNF214 ZNF217 ZNF219 ZNF32 ZNF33A ZNF358 ZNF362 ZNF438 ZNF467 ZNF469 ZNF521 ZNF532 ZNF566 ZNF579 ZNF585A ZNF608 ZNF618 ZNF619 ZNF621 ZNF660 ZNF662 ZNF688 ZNF689 ZNF747 ZNF773 ZNF785 ZNF827 ZNF836 ZNF839 ZNF853 ZNFX1 ZSCAN12 ZSCAN26
Column: mmc5.xlsx-naive_shared1327Data46samples-SYMBOL

Genes (965): ABAT ABCA1 ABCA3 ABCA7 ABCD3 ABCG1 ABCG2 ABHD6 ABI3 ABTB2 ACAA2 ACE ACER2 ACKR3 ACOT11 ACVR1 ACVR2A ADA ADAM15 ADAM23 ADAMTS5 ADAMTS7 ADAMTS9 ADCY4 ADGRA1 ADGRD1 ADGRG6 ADGRL1 ADGRL4 ADIPOQ ADM2 ADRB2 AFDN AGAP2 AGAP3 AIFM2 AKAP12 AKNA AKR1C1 ALCAM ALDH1A1 ALDH3A1 ALPL AMIGO1 ANK1 ANK2 ANKDD1A ANKDD1B ANKRD1 ANXA3 ANXA4 AOC2 APC2 APLN APLNR APOL1 AQP3 ARC ARFGEF1 ARFGEF2 ARFGEF3 ARHGAP12 ARHGAP26 ARHGAP27 ARHGAP31 ARHGAP32 ARHGAP39 ARHGAP42 ARHGAP6 ARHGEF10L ARHGEF2 ARHGEF3 ARHGEF4 ARHGEF5 ARRDC1 ARSB ASAH1 ASB6 ASH2L ASPN ATF6 ATG16L1 ATMIN ATOH8 ATP13A2 ATP1B1 ATP6AP1 ATP6V1G1 ATP7B AXIN2 AZGP1 B2M B3GNT2 BAG1 BAMBI BBC3 BCAM BCAR3 BCL11A BCL2 BCL2L1 BCL2L11 BDNF BEX2 BICD1 BLOC1S3 BMAL1 BMP2 BMP2K BMP6 BMPR1A BRD4 BRSK1 BTC BTG2 BTN2A1 BTRC C8B CA5B CA6 CACNA2D1 CACNB1 CACNG4 CADM1 CALB1 CALCOCO1 CALM1 CAMK2D CAPRIN2 CAPS CARF CBFA2T2 CBLB CBS CBX7 CCN2 CCNYL1 CD14 CD177 CD24 CD2AP CD34 CD36 CD55 CD58 CD83 CDC34 CDH2 CDH4 CDH6 CDK13 CDKN1A CDO1 CDON CEACAM1 CEBPG CELSR1 CELSR2 CERS6 CES2 CES3 CFD CH25H CHD6 CHD7 CHKA CHRD CHRM4 CHST11 CLDN4 CLDN5 CLGN CLIC3 CMKLR1 CMKLR2 CMTM3 CNGA3 CNNM4 CNTN2 COL11A1 COL4A3 COL4A5 COL4A6 COP1 CORO1A CORO2A CPEB2 CPNE8 CPT1A CRIPTO CRLF1 CSF1 CTDP1 CTH CXADR CXCL14 CXXC5 CYFIP2 CYP1B1 CYP2R1 CYP2S1 CYP2U1 CYP4V2 DAAM1 DAB1 DACT1 DAG1 DAGLA DAGLB DAPK1 DCLRE1A DCPH1 DCSTAMP DDAH2 DDB2 DDIT3 DDIT4 DDR1 DDX60 DENND1B DGKA DHRS3 DIO2 DIXDC1 DLK2 DLX2 DNASE2 DNER DNM2 DOCK3 DOCK9 DOK3 DOK4 DPYSL3 DRAXIN DST DTNA DTX4 DUOX1 DUSP22 DUSP4 DUSP8 DYSF EFHD1 EFNB1 EFNB2 EGF EGR2 EIF4EBP1 EIF4EBP2 ELAPOR2 ELOVL4 ENDOD1 ENTPD6 EPB41L4B EPB41L5 EPHA4 EPHB3 EPHB6 EPM2A EPPK1 EPS8L2 ERBB3 ERCC6 ERFE ERP29 EXOSC6 EYA4 F11R F3 F8 FAM13B FAS FAT4 FBN2 FBXL20 FBXO27 FBXW7 FCN3 FCRLB FEM1A FERMT1 FERMT2 FERMT3 FEZ1 FGD4 FGD5 FGF2 FGFR3 FGFR4 FGFRL1 FIBIN FICD FKBP1B FLNB FLRT2 FLT1 FMO4 FMO5 FNBP1L FNDC4 FNIP2 FOXC1 FOXN3 FOXO1 FOXO3 FRAT1 FRAT2 FRMD8 FST FSTL3 FYB1 FYN FZD4 FZD5 FZD7 FZD9 GAB1 GABARAPL1 GADD45G GAREM1 GARRE1 GATA2 GATA3 GCH1 GCLC GCNT1 GCNT2 GDAP2 GDF11 GDF15 GEN1 GFPT2 GFRA1 GHITM GIPR GIT1 GKAP1 GLDN GLI1 GLI3 GLRX2 GLUD1 GNA14 GNG4 GNGT2 GPAT3 GPATCH3 GPC4 GPC6 GPER1 GPR108 GPR137C GPR157 GPR37 GPR85 GPRASP1 GPRC5A GPRC5B GPX2 GPX3 GRB10 GRB14 GRHL3 GRIA3 GRIK2 GRIN1 GRK3 GRK6 GRN GSDMC GSN GSR GSTP1 H2AC25 HAND2 HCN2 HCN3 HDAC4 HEG1 HEY1 HHEX HHIP HIP1R HIVEP1 HLA-A HLA-B HLA-C HMCES HOMER1 HOXA1 HOXD13 HPS5 HPSE HRAS HSBP1L1 HSPA1B HSPA1L HSPA4L HSPA6 HTR1D HTR7 HYAL1 ID1 ID2 IDE IDH1 IFI27 IFI6 IGF1R IGF2 IGFBP5 IGFBP6 IL12A IL12B IL17RD IL19 IL20RB IL21R IL33R INO80C INPP1 INPP4A INPP5D INPP5F INPP5K INSYN2A IQCJ-SCHIP1 IRS2 IRX5 ISL1 ISL2 ITGA1 ITGAM ITGAV ITGAX ITGB4 ITGB5 ITGB8 ITPK1 ITPKB ITPR1 ITPR2 JADE1 JAG1 JARID2 JMY KALRN KBTBD7 KCNH2 KCNJ8 KCNK1 KCNMB4 KCNN4 KDM2A KIF26A KIF7 KITLG KLF10 KLF11 KLF3 KLF4 KLF5 KLF9 KLHL24 KLK14 KMT5A KREMEN2 KRT18 KSR1 LAMP3 LBH LEMD2 LFNG LGALS3BP LGR4 LIMS2 LLGL2 LMCD1 LMTK2 LONP1 LOX LPCAT3 LRIG3 LRP4 LRP6 LRRC2 LRRC69 LRRC8A LRRC8D LTF LY96 LYNX1 LYPD6 MADCAM1 MAFB MAML1 MAP1LC3A MAP1LC3B MAP3K11 MAP3K2 MAP3K21 MAP3K3 MAP3K8 MAP3K9 MAP4K2 MAP4K3 MAP7 MAPK7 MAPK9 MARCHF2 MARK1 MARK4 MARS1 MCAM MCC MCOLN1 MCU MDK MDM2 ME1 MEF2C MEIS2 MERTK MET METRNL MGAT3 MID1 MID2 MKNK2 MLF1 MMP15 MMP24 MMP28 MN1 MRAS MRGPRE MTM1 MUC5AC MVB12B MYB NACC2 NCF2 NCOA1 NCOA2 NCR3LG1 NDNF NDUFA13 NECTIN1 NECTIN2 NEDD9 NEFL NEK10 NEO1 NETO2 NEURL1 NFATC2 NFATC3 NFE2L1 NFE2L3 NFIB NFRKB NFYB NGEF NGFR NHERF1 NIBAN1 NKIRAS2 NKX3-1 NLK NLRX1 NOG NOS3 NPAS1 NPPC NPR3 NPTXR NR1D2 NRARP NRCAM NRG1 NRP2 NSG1 NSMCE3 NUAK1 NUDT15 NUPR1 OCIAD2 OLFML3 OPHN1 OSCAR PADI2 PALLD PALM PAPPA2 PAQR3 PARG PATJ PAWR PCK2 PCSK1N PCSK9 PDE1A PDE3A PDE4D PDGFA PDK2 PDK4 PEAR1 PELI1 PELI2 PHACTR4 PHF1 PHLDA3 PHLPP1 PI16 PIDD1 PIK3AP1 PIK3C2B PIM1 PIP4P1 PITPNM1 PITPNM2 PLA2G6 PLAAT3 PLAC8 PLCB1 PLCB4 PLCD1 PLCE1 PLCG2 PLCL2 PLD1 PLEKHF1 PLEKHG1 PLEKHG3 PLEKHG5 PLEKHM2 PLK2 PLLP PLPP1 PLPP4 PLPPR4 PLPPR5 PLSCR1 PLSCR4 PLXNA2 PLXNB1 PLXNC1 PLXND1 PMEPA1 PMS2 PNMA1 PNPLA8 POPDC1 PORCN POSTN POU5F1 PPARGC1B PPFIA1 PPM1A PPM1B PPM1D PPM1L PPP1R12B PPP1R13B PPP1R9A PPP2CB PPP2R5B PPP4R3A PRDM11 PREX2 PRKAB2 PRKAR2B PRKD1 PRNP PROX1 PRSS3 PSEN2 PSPH PTGER1 PTGER2 PTGES PTHLH PTK2B PTPDC1 PTPN12 PTPRJ PTPRM PVR PYGL PYROXD1 RAB11FIP2 RAB15 RAB30 RAB39B RAD51C RADIL RAET1L RALGAPA1 RANBP9 RAPGEF1 RAPGEF2 RAPGEF3 RAPH1 RARA RARB RARRES2 RASSF2 RASSF4 RASSF7 RB1CC1 RBMS3 RBPMS2 RCAN2 RCC2 REEP6 REST RGS2 RGS20 RGS4 RGS5 RHBDD3 RHEBL1 RHOBTB1 RHOF RHOU RILP RIMS2 RIPOR1 RIPOR2 RNASET2 RND2 RNF103 RNF125 RNF13 RNF146 RNF187 RNF19B RNF8 ROM1 ROR1 RORA RPS6KA2 RPS6KA5 RPS6KC1 RRAGD RRM2B RTN4R S100P S1PR1 SALL1 SAP30L SCAMP5 SCARA5 SCN7A SCN9A SCRIB SCUBE2 SEC14L1 SEL1L SEMA3B SEMA3D SEMA4A SEMA4D SEMA6C SERGEF SERINC5 SERPINA1 SERPINB9 SESN1 SESN2 SESN3 SETD6 SETD9 SGF29 SGK1 SGMS1 SGPL1 SGTB SH3BP5 SHANK3 SHC2 SIGIRR SIPA1L2 SIRT1 SIRT7 SKIL SLC12A2 SLC12A6 SLC16A1 SLC22A3 SLC25A13 SLC25A4 SLC27A4 SLC2A8 SLC30A4 SLC35F6 SLC38A9 SLC3A2 SLC40A1 SLC4A11 SLC6A3 SLC6A9 SLC7A11 SLC8A1 SLC8B1 SLIT3 SLITRK6 SMAD1 SMAD6 SMAD9 SMCHD1 SMO SNRK SORT1 SOX13 SOX15 SOX2 SOX4 SP2 SPARCL1 SPIN1 SPINK1 SPINT1 SPINT2 SPP1 SPRY1 SPRY4 SPRYD3 SPSB2 SPTBN1 SRA1 ST6GAL1 STAC STARD8 STAT3 STK26 STK32B STK38L STMN2 STRBP STRN SUCNR1 SULF1 SULF2 SVIP SYT1 SYT5 SYT6 SYTL4 TADA2B TAMALIN TAS1R3 TCF7L2 TEAD4 TEDC1 TEK TENM2 TENM3 TERF1 TFIP11 TFPI2 TG TGFA THNSL2 THRB THY1 TIAM1 TIGAR TIMP1 TIMP3 TLE1 TLE2 TLE4 TLE5 TLK1 TLR4 TM7SF3 TMC8 TMEFF2 TMEM109 TMEM117 TMEM150C TMEM170B TMEM38A TMEM64 TMIGD3 TMSB4X TMX1 TNFRSF10A TNFRSF10B TNFRSF10C TNFRSF25 TNFRSF8 TNFSF13 TNFSF18 TNFSF9 TOM1L1 TP53INP1 TPCN2 TPD52L1 TPRA1 TRABD2A TRAF4 TRH TRIAP1 TRIB3 TRIM11 TRIM17 TRIM22 TRIM23 TRIM26 TRIM35 TRIM39 TRIM61 TRIM71 TRIM8 TRPV1 TRPV4 TSC22D3 TSKU TSPAN15 TSPYL5 TTBK2 TUBB2B TWIST1 TXNDC12 TYRO3 UBXN2A ULBP1 ULBP2 ULK1 UNC13D UPP1 USP25 USP44 USP9X UVSSA VANGL1 VAX2 VLDLR VMA12 VSIR VSTM2L VWA1 VWCE VWF WASL WDR11 WHRN WNK2 WNT16 WNT3 WNT9A WWC2 ZBTB40 ZBTB7B ZFAND2A ZFHX3 ZMIZ1 ZNF219 ZNF423 ZNF536 ZNRF3
Column: mmc9.xlsx-OSK_vs_GFP_up971stress-ENSEMBL
Caption: stresses by the dominant-negative BETΔBD1ΔET fragments. See also Figure S9, and Tables S6, S10, **S11**  Table S11. Normalized read counts and statistics for the 971 stress/stimulus-response genes upregulated by OSK as compared to GFP controls, related to Figures S9B and S9F

Genes (968): ABAT ABCA1 ABCA3 ABCA7 ABCD3 ABCG1 ABCG2 ABHD6 ABI3 ABTB2 ACAA2 ACE ACER2 ACKR3 ACOT11 ACVR1 ACVR2A ADA ADAM15 ADAM23 ADAMTS5 ADAMTS7 ADAMTS9 ADCY4 ADGRA1 ADGRD1 ADGRG6 ADGRL1 ADGRL4 ADIPOQ ADM2 ADRB2 AFDN AGAP2 AGAP3 AIFM2 AKAP12 AKNA AKR1C1 ALCAM ALDH1A1 ALDH3A1 ALPL AMIGO1 ANK1 ANK2 ANKDD1A ANKDD1B ANKRD1 ANXA3 ANXA4 AOC2 APC2 APLN APLNR APOL1 AQP3 ARC ARFGEF1 ARFGEF2 ARFGEF3 ARHGAP12 ARHGAP26 ARHGAP27 ARHGAP31 ARHGAP32 ARHGAP39 ARHGAP42 ARHGAP6 ARHGEF10L ARHGEF2 ARHGEF3 ARHGEF4 ARHGEF5 ARRDC1 ARSB ASAH1 ASB6 ASH2L ASPN ATF6 ATG16L1 ATMIN ATOH8 ATP13A2 ATP1B1 ATP6AP1 ATP6V1G1 ATP7B AXIN2 AZGP1 B2M B3GNT2 BAG1 BAMBI BBC3 BCAM BCAR3 BCL11A BCL2 BCL2L1 BCL2L11 BDNF BEX2 BICD1 BLOC1S3 BMAL1 BMP2 BMP2K BMP6 BMPR1A BRD4 BRSK1 BTC BTG2 BTN2A1 BTRC C8B CA5B CA6 CACNA2D1 CACNB1 CACNG4 CADM1 CALB1 CALCOCO1 CALM1 CAMK2D CAPRIN2 CAPS CARF CBFA2T2 CBLB CBS CBX7 CCN2 CCNYL1 CD14 CD177 CD24 CD2AP CD34 CD36 CD55 CD58 CD83 CDC34 CDH2 CDH4 CDH6 CDK13 CDKN1A CDO1 CDON CEACAM1 CEBPG CELSR1 CELSR2 CERS6 CES2 CES3 CFD CH25H CHD6 CHD7 CHKA CHRD CHRM4 CHST11 CLDN4 CLDN5 CLGN CLIC3 CMKLR1 CMKLR2 CMTM3 CNGA3 CNNM4 CNTN2 COL11A1 COL4A3 COL4A5 COL4A6 COP1 CORO1A CORO2A CPEB2 CPNE8 CPT1A CRIPTO CRLF1 CSF1 CTDP1 CTH CXADR CXCL14 CXXC5 CYFIP2 CYP1B1 CYP2R1 CYP2S1 CYP2U1 CYP4V2 DAAM1 DAB1 DACT1 DAG1 DAGLA DAGLB DAPK1 DCLRE1A DCPH1 DCSTAMP DDAH2 DDB2 DDIT3 DDIT4 DDR1 DDX60 DENND1B DGKA DHRS3 DIO2 DIXDC1 DLK2 DLX2 DNASE2 DNER DNM2 DOCK3 DOCK9 DOK3 DOK4 DPYSL3 DRAXIN DST DTNA DTX4 DUOX1 DUSP22 DUSP4 DUSP8 DYSF EFHD1 EFNB1 EFNB2 EGF EGR2 EIF4EBP1 EIF4EBP2 ELAPOR2 ELOVL4 ENDOD1 ENTPD6 EPB41L4B EPB41L5 EPHA4 EPHB3 EPHB6 EPM2A EPPK1 EPS8L2 ERBB3 ERCC6 ERFE ERP29 EXOSC6 EYA4 F11R F3 F8 FAM13B FAS FAT4 FBN2 FBXL20 FBXO27 FBXW7 FCN3 FCRLB FEM1A FERMT1 FERMT2 FERMT3 FEZ1 FGD4 FGD5 FGF2 FGFR3 FGFR4 FGFRL1 FIBIN FICD FKBP1B FLNB FLRT2 FLT1 FMO4 FMO5 FNBP1L FNDC4 FNIP2 FOXC1 FOXN3 FOXO1 FOXO3 FRAT1 FRAT2 FRMD8 FST FSTL3 FYB1 FYN FZD4 FZD5 FZD7 FZD9 GAB1 GABARAPL1 GADD45G GAREM1 GARRE1 GATA2 GATA3 GCH1 GCLC GCNT1 GCNT2 GDAP2 GDF11 GDF15 GEN1 GFPT2 GFRA1 GHITM GIPR GIT1 GKAP1 GLDN GLI1 GLI3 GLRX2 GLUD1 GNA14 GNG4 GNGT2 GPAT3 GPATCH3 GPC4 GPC6 GPER1 GPR108 GPR137C GPR157 GPR37 GPR85 GPRASP1 GPRC5A GPRC5B GPX2 GPX3 GRB10 GRB14 GRHL3 GRIA3 GRIK2 GRIN1 GRK3 GRK6 GRN GSDMC GSN GSR GSTP1 H2AC25 HAND2 HCN2 HCN3 HDAC4 HEG1 HEY1 HHEX HHIP HIP1R HIVEP1 HLA-A HLA-B HLA-C HMCES HOMER1 HOXA1 HOXD13 HPS5 HPSE HRAS HSBP1L1 HSPA1B HSPA1L HSPA4L HSPA6 HTR1D HTR7 HYAL1 ID1 ID2 IDE IDH1 IFI27 IFI6 IGF1R IGF2 IGFBP5 IGFBP6 IL12A IL12B IL17RD IL19 IL20RB IL21R IL33R INO80C INPP1 INPP4A INPP5D INPP5F INPP5K INSYN2A IRS2 IRX5 ISL1 ISL2 ITGA1 ITGAM ITGAV ITGAX ITGB4 ITGB5 ITGB8 ITPK1 ITPKB ITPR1 ITPR2 JADE1 JAG1 JARID2 JMY KALRN KBTBD7 KCNH2 KCNJ8 KCNK1 KCNMB4 KCNN4 KDM2A KIF26A KIF7 KITLG KLF10 KLF11 KLF3 KLF4 KLF5 KLF9 KLHL24 KLK14 KMT5A KREMEN2 KRT18 KSR1 LAMP3 LBH LEMD2 LFNG LGALS3BP LGR4 LIMS2 LLGL2 LMCD1 LMTK2 LONP1 LOX LPCAT3 LRIG3 LRP4 LRP6 LRRC2 LRRC69 LRRC8A LRRC8D LTF LY96 LYNX1 LYPD6 MADCAM1 MAFB MAML1 MAP1LC3A MAP1LC3B MAP3K11 MAP3K2 MAP3K21 MAP3K3 MAP3K8 MAP3K9 MAP4K2 MAP4K3 MAP7 MAPK7 MAPK9 MARCHF2 MARK1 MARK4 MARS1 MCAM MCC MCOLN1 MCU MDK MDM2 ME1 MEF2C MEIS2 MERTK MET METRNL MGAT3 MID1 MID2 MKNK2 MLF1 MMP15 MMP24 MMP28 MN1 MRAS MRGPRE MTM1 MUC5AC MVB12B MYB NACC2 NCF2 NCOA1 NCOA2 NCOR2 NCR3LG1 NDNF NDUFA13 NECTIN1 NECTIN2 NEDD9 NEFL NEK10 NEO1 NETO2 NEURL1 NFATC2 NFATC3 NFE2L1 NFE2L3 NFIB NFRKB NFYB NGEF NGFR NHERF1 NIBAN1 NKIRAS2 NKX3-1 NLK NLRX1 NOG NOS3 NPAS1 NPPC NPR3 NPTXR NR1D2 NRARP NRCAM NRG1 NRP2 NSG1 NSMCE3 NUAK1 NUDT15 NUPR1 OCIAD2 OLFML3 OPHN1 ORAI1 OSCAR PADI2 PALLD PALM PAPPA2 PAQR3 PARG PATJ PAWR PCK2 PCSK1N PCSK9 PDE1A PDE3A PDE4D PDGFA PDK2 PDK4 PDPK1 PEAR1 PELI1 PELI2 PHACTR4 PHF1 PHLDA3 PHLPP1 PI16 PIDD1 PIK3AP1 PIK3C2B PIM1 PIP4P1 PITPNM1 PITPNM2 PLA2G6 PLAAT3 PLAC8 PLCB1 PLCB4 PLCD1 PLCE1 PLCG2 PLCL2 PLD1 PLEKHF1 PLEKHG1 PLEKHG3 PLEKHG5 PLEKHM2 PLK2 PLLP PLPP1 PLPP4 PLPPR4 PLPPR5 PLSCR1 PLSCR4 PLXNA2 PLXNB1 PLXNC1 PLXND1 PMEPA1 PMS2 PNMA1 PNPLA8 POPDC1 PORCN POSTN POU5F1 PPARGC1B PPFIA1 PPM1A PPM1B PPM1D PPM1L PPP1R12B PPP1R13B PPP1R9A PPP2CB PPP2R5B PPP4R3A PRDM11 PREX2 PRKAB2 PRKAR2B PRKD1 PRNP PROX1 PRSS3 PSEN2 PSPH PTGER1 PTGER2 PTGES PTHLH PTK2B PTPDC1 PTPN12 PTPRJ PTPRM PVR PYGL PYROXD1 RAB11FIP2 RAB15 RAB30 RAB39B RAD51C RADIL RAET1L RALGAPA1 RANBP9 RAPGEF1 RAPGEF2 RAPGEF3 RAPH1 RARA RARB RARRES2 RASSF2 RASSF4 RASSF7 RB1CC1 RBMS3 RBPMS2 RCAN2 RCC2 REEP6 REST RGS2 RGS20 RGS4 RGS5 RHBDD3 RHEBL1 RHOBTB1 RHOF RHOU RILP RIMS2 RIPOR1 RIPOR2 RNASET2 RND2 RNF103 RNF125 RNF13 RNF146 RNF187 RNF19B RNF8 ROM1 ROR1 RORA RPS6KA2 RPS6KA5 RPS6KC1 RRAGD RRM2B RTN4R S100P S1PR1 SALL1 SAP30L SCAMP5 SCARA5 SCHIP1 SCN7A SCN9A SCRIB SCUBE2 SEC14L1 SEL1L SEMA3B SEMA3D SEMA4A SEMA4D SEMA6C SERGEF SERINC5 SERPINA1 SERPINB9 SESN1 SESN2 SESN3 SETD6 SETD9 SGF29 SGK1 SGMS1 SGPL1 SGTB SH3BP5 SHANK3 SHC2 SIGIRR SIPA1L2 SIRT1 SIRT7 SKIL SLC12A2 SLC12A6 SLC16A1 SLC22A3 SLC25A13 SLC25A4 SLC27A4 SLC2A8 SLC30A4 SLC35F6 SLC38A9 SLC3A2 SLC40A1 SLC4A11 SLC6A3 SLC6A9 SLC7A11 SLC8A1 SLC8B1 SLIT3 SLITRK6 SMAD1 SMAD6 SMAD9 SMCHD1 SMO SNRK SORT1 SOX13 SOX15 SOX2 SOX4 SP2 SPARCL1 SPIN1 SPINK1 SPINT1 SPINT2 SPP1 SPRY1 SPRY4 SPRYD3 SPSB2 SPTBN1 SRA1 ST6GAL1 STAC STARD8 STAT3 STK26 STK32B STK38L STMN2 STRBP STRN SUCNR1 SULF1 SULF2 SVIP SYT1 SYT5 SYT6 SYTL4 TADA2B TAMALIN TAS1R3 TCF7L2 TEAD4 TEDC1 TEK TENM2 TENM3 TERF1 TFIP11 TFPI2 TG TGFA THNSL2 THRB THY1 TIAM1 TIGAR TIMP1 TIMP3 TLE1 TLE2 TLE4 TLE5 TLK1 TLR4 TM7SF3 TMC8 TMEFF2 TMEM109 TMEM117 TMEM150C TMEM170B TMEM38A TMEM64 TMIGD3 TMSB4X TMX1 TNFRSF10A TNFRSF10B TNFRSF10C TNFRSF25 TNFRSF8 TNFSF13 TNFSF18 TNFSF9 TOM1L1 TP53INP1 TPCN2 TPD52L1 TPRA1 TRABD2A TRAF4 TRH TRIAP1 TRIB3 TRIM11 TRIM17 TRIM22 TRIM23 TRIM26 TRIM35 TRIM39 TRIM61 TRIM71 TRIM8 TRPV1 TRPV4 TSC22D3 TSKU TSPAN15 TSPYL5 TTBK2 TUBB2B TWIST1 TXNDC12 TYRO3 UBXN2A ULBP1 ULBP2 ULK1 UNC13D UPP1 USP25 USP44 USP9X UVSSA VANGL1 VAX2 VLDLR VMA12 VSIR VSTM2L VWA1 VWCE VWF WASL WDR11 WHRN WNK2 WNT16 WNT3 WNT9A WWC2 ZBTB40 ZBTB7B ZFAND2A ZFHX3 ZMIZ1 ZNF219 ZNF423 ZNF536 ZNRF3
Column: mmc9.xlsx-OSK_vs_GFP_up971stress-SYMBOL

Paper: PMC9860338 (part 2 of 3)
